Paper: PMC6045439 (part 1 of 2)
Source: Rummagene, which extracts columns of genes from supplementary tables. Genes are given as human symbols even where the study used another organism, and not in the table's order.

Column: BIT-115-2087-s002.xlsx-1_Final_Gene_List-Mus_musculus-Gene
Caption: Supporting information  Click here for additional data file
Genes (1528): AADAT AARS2 AASS ABAT ABCA9 ABCB10 ABCB6 ABCB7 ABCB8 ABCC12 ABCC9 ABCD1 ABCD2 ABCD3 ABCE1 ABCF2 ABCG1 ABCG2 ABHD10 ABHD11 ABHD12 ABHD6 ABL1 ACAA2 ACACA ACACB ACAD10 ACAD11 ACAD8 ACAD9 ACADL ACADM ACADS ACADSB ACADVL ACAT1 ACAT2 ACBD3 ACLY ACO1 ACO2 ACOT13 ACOT2 ACOT9 ACOX1 ACOX2 ACOX3 ACP6 ACSBG2 ACSF2 ACSF3 ACSL1 ACSL3 ACSL4 ACSL5 ACSL6 ACSM1 ACSM3 ACSM4 ACSM5 ACSS1 ACSS3 ACYP2 ADAM12 ADAP2 ADCK1 ADCK2 ADCK5 ADCY10 ADH5 ADHFE1 ADPRS ADSL AFG1L AFG2A AFG3L2 AGAP2 AGK AGMAT AGO2 AGPAT5 AGPS AGR2 AGTPBP1 AGXT AGXT2 AIFM1 AIFM2 AIFM3 AK2 AK3 AK4 AKAP1 AKAP10 AKAP8 AKT1 ALAS1 ALAS2 ALDH18A1 ALDH1B1 ALDH1L1 ALDH1L2 ALDH2 ALDH3A2 ALDH4A1 ALDH5A1 ALDH6A1 ALDH7A1 ALDH9A1 ALDOA ALDOC ALKBH1 ALKBH3 ALKBH7 AMACR AMBRA1 AMT ANKRD26 ANKZF1 ANXA1 ANXA10 ANXA6 AP2M1 APEX2 APOO APOOL ARAF ARG1 ARG2 ARGLU1 ARL2 ARL2BP ARMC1 ARMC10 ARMCX3 ARRDC3 ARSB AS3MT ASAH2 ASB1 ASB9 ASL ASPNAT ASS1 ATAD1 ATAD3A ATCAY ATF2 ATG13 ATG4D ATIC ATP10D ATP12A ATP2A1 ATP4A ATP4B ATP5F1A ATP5F1B ATP5F1C ATP5F1D ATP5F1E ATP5IF1 ATP5MC1 ATP5MC2 ATP5MC3 ATP5MF ATP5MG ATP5MK ATP5PB ATP5PD ATP5PF ATP5PO ATP6AP1 ATP6V0A1 ATP6V0A2 ATP6V0A4 ATP6V0B ATP6V0C ATP6V0D1 ATP6V0D2 ATP6V1A ATP6V1B1 ATP6V1B2 ATP6V1C1 ATP6V1C2 ATP6V1D ATP6V1E1 ATP6V1E2 ATP6V1F ATP6V1G1 ATP6V1G2 ATP6V1G3 ATP6V1H ATPAF1 ATPAF2 ATXN3 AUH AURKAIP1 BAD BAG1 BAG5 BAK1 BAX BBOX1 BCAP31 BCAT1 BCAT2 BCKDHA BCKDHB BCKDK BCL2 BCL2L10 BCL2L11 BCL2L13 BCL2L2 BCO2 BCOR BCS1L BDH1 BDNF BECN1 BFSP1 BID BIK BLOC1S1 BLOC1S2 BNIP1 BNIP3 BNIP3L BOK BOLA1 BPHL BRAF BRCA1 BRD8 BRI3BP BRINP3 BSG C1QBP CABS1 CAMK2A CAPN1 CAPN10 CAPRIN2 CARS2 CASP1 CASP2 CASP8 CASP8AP2 CASQ1 CAT CAV1 CAVIN1 CBR4 CCAR2 CCDC136 CCDC51 CCDC90B CCT7 CD36 CDK1 CDK5RAP1 CDK7 CDS2 CEP89 CERK CFAP91 CHAT CHCHD1 CHCHD10 CHCHD2 CHCHD3 CHCHD4 CHCHD5 CHCHD6 CHCHD7 CHDH CHMP2B CHPF CIAPIN1 CIDEA CISD1 CISD3 CKB CKMT2 CLIC1 CLIC4 CLN8 CLPB CLPP CLPX CLTC CLU CLYBL CMC1 CMC2 CMPK2 CNP COA8 COASY COMT COMTD1 COQ10A COQ10B COQ2 COQ3 COQ4 COQ5 COQ6 COQ7 COQ8B COQ9 COX10 COX11 COX15 COX17 COX18 COX4I1 COX4I2 COX5A COX5B COX6A1 COX6A2 COX6B1 COX6B2 COX6C COX7A1 COX7A2 COX7A2L COX7B COX7B2 COX7C COX8A COX8C COXFA4 COXFA4L2 CPOX CPS1 CPT1A CPT1B CPT1C CPT2 CRAT CREB1 CRLS1 CROT CRY1 CRY2 CRYAB CRYM CS CSDE1 CTPS2 CTSA CTSB CTSD CTU1 CTU2 CYB561D1 CYB5B CYB5R1 CYB5R2 CYC1 CYCS CYP11A1 CYP11B1 CYP11B2 CYP24A1 CYP27A1 CYP27B1 D2HGDH DACT2 DAO DAP3 DARS2 DBI DBT DCAF5 DCAKD DCPS DCTN6 DDAH1 DDAH2 DDIT4 DDX28 DDX3X DDX6 DECR1 DEGS1 DGAT2 DGUOK DHODH DHRS1 DHRS4 DHTKD1 DHX29 DHX30 DHX32 DHX34 DHX57 DIABLO DIMT1 DISC1 DLAT DLD DLST DMAC2 DMAC2L DMGDH DNA2 DNAJA1 DNAJA3 DNAJB1 DNAJC11 DNAJC15 DNAJC19 DNAJC27 DNAJC30 DNAJC4 DNAJC5 DNLZ DNM1 DNM1L DNM2 DNM3 DPYSL2 DRG2 DTYMK DUS2 DUSP18 DUSP21 DUSP26 DUT EARS2 ECH1 ECHDC2 ECHDC3 ECHS1 ECI1 ECI2 ECSIT EDN1 EEFSEC EFHD1 EHHADH ELAC2 ELK1 ELN EMC2 EMC8 ENDOG EPHA4 ERAL1 ERN1 ESR1 ESR2 ETFA ETFB ETFDH ETFRF1 ETHE1 ETNPPL EXOG EYA2 FADS1 FAHD1 FAHD2A FAM110B FAM162A FAM32A FARS2 FASN FASTK FASTKD1 FASTKD2 FASTKD3 FASTKD4 FASTKD5 FBXL4 FBXO7 FBXW7 FDPS FDX1 FDX2 FDXR FECH FEN1 FEZ1 FGR FIS1 FITM2 FKBP4 FKBP8 FNDC1 FOXO3 FOXRED1 FPGS FSIP2 FTH1 FTMT FUNDC1 FUNDC2 FXN FYN G0S2 GABARAPL1 GABBR1 GAD1 GADD45B GADD45GIP1 GALC GATC GATM GCAT GCDH GCK GCKR GCSH GDAP1 GFER GFM1 GFM2 GHITM GHR GIMAP8 GK GK2 GLDC GLOD4 GLRX GLRX2 GLRX5 GLS GLS2 GLUD1 GLUL GLYAT GLYCTK GM2A GMPPB GNG5 GNL3L GNPAT GNRH1 GOLPH3 GOT2 GPAM GPAT2 GPD1 GPD2 GPER1 GPN1 GPRC5C GPT2 GPX1 GPX4 GRAMD4 GRN GRPEL1 GRPEL2 GRSF1 GSK3A GSK3B GSR GSTK1 GSTZ1 GTPBP10 GTPBP3 GTPBP8 GUF1 H6PD HAAO HADH HADHA HADHB HAGH HAO2 HAP1 HARS1 HARS2 HAUS3 HAX1 HCCS HCFC1 HCLS1 HDDC2 HDHD3 HDHD5 HEATR1 HEBP1 HEBP2 HEMK1 HIBADH HIBCH HIF3A HIGD1A HIGD2A HINT2 HIVEP1 HK1 HK2 HK3 HLCS HMGCL HMGCS2 HNRNPK HOGA1 HS1BP3 HSCB HSD17B10 HSD17B4 HSD3B1 HSDL1 HSDL2 HSH2D HSP90AB1 HSPA1A HSPA1B HSPA2 HSPA4 HSPA9 HSPB7 HSPD1 HSPE1 HTRA2 HTT IARS2 IBA57 IDE IDH1 IDH2 IDH3A IDH3B IDH3G IDI1 IER3 IFIT3 IKBKE ILF3 IMMP1L IMMP2L IMMT IQCE IREB2 ISCA2 ISCU IVD JTB KANK2 KARS1 KCNJ11 KCNJ8 KCNMA1 KGD4 KIF1B KMO KRAS KRT5 KYNU L2HGDH LACTB LACTB2 LAP3 LARS2 LDHA LDHAL6B LDHB LDHD LETM1 LETMD1 LGALS12 LGALS3 LHPP LIAS LIG1 LIG3 LIPE LIPT1 LIPT2 LONP1 LRP5 LRPPRC LRRC10 LRRC59 LRRK1 LRRK2 LTBP1 LYN LYPLA1 LYRM1 LYRM2 LYRM4 LYRM7 MACC1 MACROD1 MAFF MALSU1 MAOA MAOB MAP1LC3B MAP2K2 MAPK1 MAPK10 MAPK12 MAPK14 MAPK3 MAPK8 MAPK8IP1 MAPK9 MARS2 MAT2B MAVS MCAT MCCC1 MCCC2 MCEE MCL1 MCU MCUB MCUR1 MDH1 MDH2 ME1 ME2 ME3 MECP2 MECR METAP1D METTL17 MFF MFN1 MFN2 MGARP MGME1 MGST1 MICOS10 MICU1 MICU2 MICU3 MIEF1 MIEF2 MIMS1 MIPEP MIX23 MLXIP MLYCD MMAA MMAB MMACHC MMADHC MMP2 MMUT MOAP1 MOBP MPC1 MPC2 MPG MPO MPST MPV17 MPV17L MPV17L2 MRM1 MRM3 MRPL1 MRPL10 MRPL11 MRPL12 MRPL13 MRPL14 MRPL15 MRPL16 MRPL17 MRPL18 MRPL19 MRPL2 MRPL20 MRPL21 MRPL22 MRPL23 MRPL24 MRPL27 MRPL28 MRPL3 MRPL30 MRPL32 MRPL33 MRPL34 MRPL35 MRPL36 MRPL37 MRPL38 MRPL39 MRPL4 MRPL40 MRPL41 MRPL42 MRPL43 MRPL44 MRPL45 MRPL46 MRPL47 MRPL48 MRPL49 MRPL50 MRPL51 MRPL52 MRPL53 MRPL54 MRPL55 MRPL57 MRPL58 MRPL9 MRPS10 MRPS11 MRPS12 MRPS14 MRPS15 MRPS16 MRPS17 MRPS18A MRPS18B MRPS18C MRPS2 MRPS21 MRPS22 MRPS23 MRPS24 MRPS25 MRPS26 MRPS27 MRPS28 MRPS30 MRPS31 MRPS33 MRPS34 MRPS35 MRPS5 MRPS6 MRPS7 MRPS9 MRRF MRS2 MSRA MSRB2 MSRB3 MSTO1 MT-ATP6 MT-ATP8 MT-CO1 MT-CO2 MT-CO3 MT-CYB MT-ND1 MT-ND2 MT-ND3 MT-ND4 MT-ND4L MT-ND5 MT-ND6 MTCH1 MTCH2 MTCP1 MTFMT MTFP1 MTFR1 MTFR1L MTFR2 MTG1 MTG2 MTHFD1 MTHFD1L MTHFD2 MTHFD2L MTHFS MTIF2 MTIF3 MTO1 MTOR MTRF1 MTRF1L MTUS1 MTX1 MTX2 MUL1 MUTYH MYH10 MYL10 MYO19 MYOC MYOM2 NADK2 NAGS NAIF1 NAPG NARS1 NARS2 NAXE NBR1 NCBP1 NCOA4 NDFIP2 NDRG4 NDUFA1 NDUFA10 NDUFA11 NDUFA12 NDUFA13 NDUFA2 NDUFA3 NDUFA5 NDUFA6 NDUFA7 NDUFA8 NDUFA9 NDUFAB1 NDUFAF1 NDUFAF2 NDUFAF3 NDUFAF4 NDUFAF5 NDUFAF7 NDUFB10 NDUFB11 NDUFB2 NDUFB3 NDUFB4 NDUFB5 NDUFB6 NDUFB7 NDUFB8 NDUFB9 NDUFC1 NDUFC2 NDUFS1 NDUFS2 NDUFS3 NDUFS4 NDUFS5 NDUFS6 NDUFS7 NDUFS8 NDUFV1 NDUFV2 NDUFV3 NEFH NEU4 NFS1 NFU1 NFXL1 NGB NGFR NIF3L1 NIPSNAP1 NIPSNAP2 NIPSNAP3A NIPSNAP3B NIT1 NIT2 NLN NLRX1 NME1 NME2 NME3 NME4 NME6 NMNAT3 NNT NOA1 NOL3 NOL6 NOL7 NOS1 NOS3 NOX4 NPTX1 NR3C1 NRDC NRGN NSUN3 NSUN4 NT5C NT5C3A NT5DC3 NT5M NTHL1 NTSR1 NUBPL NUDT1 NUDT13 NUDT19 NUDT2 NUDT6 NUDT8 NUDT9 NVL OAT OCIAD1 OCIAD2 ODAD2 OGA OGDH OGDHL OGG1 OGT OLFM4 OMA1 OPA1 OPA3 OSGEPL1 OTC OXA1L OXCT1 OXLD1 OXNAD1 OXR1 OXSM P2RY1 P2RY12 P2RY2 P4HA1 PACRG PACS2 PAK5 PALLD PAM16 PANK2 PARK7 PARL PARS2 PCBD2 PCCA PCCB PCK2 PDE12 PDE2A PDF PDHA1 PDHA2 PDHB PDHX PDK1 PDK2 PDK3 PDK4 PDP1 PDP2 PDPR PDSS1 PDSS2 PEBP1 PECR PEMT PERP PET100 PEX11B PFDN2 PFDN4 PGAM5 PGR PGS1 PHB1 PHB2 PHYH PHYHIPL PHYKPL PI4K2A PI4KB PICK1 PIF1 PIN1 PINK1 PINX1 PISD PITRM1 PKM PLA2G15 PLA2G2A PLA2G6 PLCD1 PLGRKT PLN PLPBP PLSCR3 PMAIP1 PMPCA PMPCB PNKD PNKP PNPLA7 PNPT1 POLD3 POLDIP2 POLG POLG2 POLRMT PON2 POR PPA1 PPA2 PPARGC1A PPARGC1B PPID PPIF PPL PPM1E PPM1K PPOX PPP1CC PPP1R15A PPP2R2B PPTC7 PRDX1 PRDX2 PRDX3 PRDX4 PRDX5 PRDX6 PRELID1 PRELID2 PRELID3A PRIMPOL PRKACA PRKAR2B PRKCA PRKCD PRKCE PRKN PRODH PRODH2 PRR5L PRSS35 PRXL2A PSAP PSEN1 PSMB3 PSTK PTCD1 PTCD2 PTCD3 PTEN PTGES2 PTGR2 PTGR3 PTPMT1 PTPN11 PTRH1 PTRH2 PTS PUS1 PXMP2 PYCR1 PYCR2 PYURF QDPR QRSL1 QTRT1 QTRT2 RAB11A RAB11B RAB11FIP5 RAB1B RAB24 RAB32 RAB35 RAB38 RAB3D RAB4B RAB8B RAF1 RAI1 RAI14 RANBP2 RAP1GDS1 RARS1 RARS2 RBFA RCC1L RDH13 RDH14 REEP1 REXO2 RFK RHBDL1 RHBDL2 RHBDL3 RHOA RHOT1 RHOT2 RILP RIPK1 RIPK3 RMDN1 RMDN2 RMDN3 RMND1 RNASEH1 RNASEL RNF144B RNF185 RNF5 ROMO1 RPL10A RPL34 RPL35A RPP14 RPS14 RPS15A RPS3 RPS6KA6 RPS6KB1 RPUSD1 RPUSD2 RPUSD3 RPUSD4 RRM2B RRP15 RSAD1 RSAD2 RTN4IP1 RUMY1 RUNX1T1 SAMM50 SARDH SARM1 SARS2 SCCPDH SCO1 SCP2 SDHA SDHAF2 SDHB SDHC SDHD SDS SDSL SECISBP2 SERAC1 SESN2 SFXN1 SFXN2 SFXN3 SFXN4 SFXN5 SGK1 SGPP1 SH3BP5 SH3GLB1 SHC1 SHMT1 SHMT2 SIAH3 SIRT1 SIRT3 SIRT4 SIRT5 SLC11A2 SLC16A1 SLC22A4 SLC25A1 SLC25A10 SLC25A11 SLC25A12 SLC25A13 SLC25A14 SLC25A15 SLC25A16 SLC25A17 SLC25A18 SLC25A19 SLC25A2 SLC25A20 SLC25A21 SLC25A22 SLC25A23 SLC25A24 SLC25A25 SLC25A26 SLC25A27 SLC25A28 SLC25A29 SLC25A3 SLC25A30 SLC25A31 SLC25A32 SLC25A33 SLC25A34 SLC25A35 SLC25A36 SLC25A37 SLC25A38 SLC25A39 SLC25A4 SLC25A40 SLC25A41 SLC25A42 SLC25A43 SLC25A44 SLC25A45 SLC25A46 SLC25A47 SLC25A48 SLC25A5 SLC27A1 SLC27A2 SLC27A3 SLC30A6 SLC35B3 SLC35F6 SLC3A1 SLC44A1 SLC8A1 SLC8A2 SLC8A3 SLC8B1 SLC9A6 SLC9B2 SLIRP SLIT3 SMDT1 SMIM20 SMURF1 SNCA SNCB SND1 SNN SNPH SOD1 SOD2 SORD SOX10 SPART SPATA18 SPATA19 SPG7 SPHKAP SPNS1 SPR SPRYD4 SPTLC2 SQOR SRC SRGAP2 SRI SRP19 SSBP1 STAP1 STAR STARD13 STARD3 STARD4 STARD5 STARD7 STAT3 STING1 STK11 STOM STOML2 STXBP1 SUCLA2 SUCLG1 SUCLG2 SUGCT SUOX SUPV3L1 SURF1 SYBU SYNE2 SYNJ2 TAMM41 TANGO2 TAP1 TARS2 TAT TATDN3 TBC1D15 TCAIM TCHP TCIRG1 TDRD7 TDRKH TEFM TERT TFAM TFAP2C TFB1M TFB2M TGM2 TH THEM4 THEM5 THG1L THNSL1 THOP1 THRA TIMCC TIMM10 TIMM10B TIMM13 TIMM17A TIMM17B TIMM21 TIMM22 TIMM23 TIMM44 TIMM50 TIMM8B TIMM9 TIMMDC1 TK2 TMBIM6 TMEM102 TMEM11 TMEM126A TMEM126B TMEM135 TMEM143 TMEM14C TMEM160 TMEM186 TMEM223 TMEM256 TMEM65 TMEM70 TMEM8B TMLHE TMTC1 TNFRSF1A TNNC1 TNRC18 TOMM20 TOMM20L TOMM22 TOMM34 TOMM40 TOMM40L TOMM5 TOMM6 TOMM7 TOMM70 TOP1MT TPO TPP1 TRAF6 TRAK1 TRAK2 TRAP1 TRIAP1 TRIM31 TRIT1 TRMT1 TRMT10C TRMT2B TRMT5 TRMU TRNT1 TSFM TSHZ3 TSPO TSPOAP1 TST TSTD1 TTC19 TUFM TUSC2 TWNK TXN2 TXNDC2 TXNIP TXNL1 TXNRD1 TXNRD2 TYMS UACA UBA1 UBB UBIAD1 UBQLN3 UCP1 UCP2 UCP3 UNG UQCC5 UQCR10 UQCR11 UQCRB UQCRC1 UQCRC2 UQCRFS1 UQCRH UQCRQ URI1 UROS USP30 USP48 UXS1 VAMP1 VAMP8 VARS1 VARS2 VASN VAT1 VDAC1 VDAC2 VDAC3 VHL VPS13C VPS25 VRK2 VWA8 WARS2 WASF1 WDR81 WDR93 WWOX XAF1 XPNPEP3 XRCC3 YARS2 YBEY YKT6 YME1L1 YRDC YWHAZ ZBED5 ZDHHC8 ZFHX3 ZMIZ2

Column: BIT-115-2087-s002.xlsx-3_C_griseus_v1_0_TSS-TES-Gene
Caption: Supporting information  Click here for additional data file
Genes (80): ABHD12 ASPNAT ASS1 ATP2A1 ATP5MC2 ATP6V1D ATP6V1F BCAT2 BDNF BECN1 BOK BRINP3 CASQ1 CAVIN1 CHCHD3 CHCHD6 CLTC COX5B COX7C COXFA4 COXFA4L2 CPT1B CRYM CYB5B DCPS DHX29 DLST DNM1 EDN1 EFHD1 ESR1 ETFB FBXW7 FEN1 FSIP2 GATM HCFC1 HK2 IDH2 L2HGDH LDHAL6B LRRC59 MMP2 MRPL22 MYH10 NAIF1 NBR1 NME3 NRDC NRGN OGT PARL PDE2A PLA2G6 POLD3 PPM1E PSTK PUS1 RAB1B RNF144B RPS6KB1 SFXN5 SHC1 SLC25A20 SLC25A25 SLC8A1 SNCB SOX10 SYBU TARS2 TDRD7 TFAP2C TIMM10 TMEM135 TNNC1 TSPOAP1 TUSC2 TXNL1 UBB WDR81

Column: BIT-115-2087-s002.xlsx-4_Cgr1_0_TSS-TES-Gene
Caption: Supporting information  Click here for additional data file
Genes (103): ABHD12 ACAT2 ACSL3 ASPNAT ASS1 ATF2 ATG13 ATP2A1 ATP5F1C ATP5MC2 ATP5MC3 ATP6V1D ATP6V1F BCAT2 BDNF BECN1 BOK BRINP3 CASQ1 CAVIN1 CCAR2 CHCHD3 CHMP2B COQ10B COQ9 COX5B COX7C COXFA4 COXFA4L2 CPOX CPT1B CRYM CYB5B CYC1 DCPS DDIT4 DGAT2 DHX29 DNM1 DPYSL2 EDN1 EFHD1 ESR1 ETFB FAM110B FAM162A FBXW7 FEN1 FSIP2 GATM HCFC1 HK2 IDH2 LDHAL6B LYRM1 MMP2 MRPL48 MT-CO1 MYH10 NAIF1 NBR1 NCBP1 NR3C1 NRDC NRGN NUDT8 OGT PARL PDHA1 PDHX PDK2 PI4KB POLD3 PRKACA PRKCD PSTK PUS1 RNF144B RUNX1T1 SFXN5 SHC1 SLC25A20 SLC25A25 SLC8A1 SOX10 SPRYD4 SRP19 SUCLA2 TARS2 TDRD7 TFAP2C TIMM10 TMEM135 TNNC1 TOMM22 TOMM70 TSPOAP1 TST TUSC2 TXNL1 VDAC2 WDR81 WWOX

Column: BIT-115-2087-s002.xlsx-5_PICR_TSS-TES-Gene
Caption: Supporting information  Click here for additional data file
Genes (174): ABCF2 ABHD12 ABL1 ACBD3 ACSL3 AGAP2 AGPS AKAP1 AKAP10 ALDH5A1 AP2M1 ASPNAT ASS1 ATF2 ATG13 ATP2A1 ATP5F1C ATP5MC2 ATP5MC3 ATP6V0C ATP6V1C1 ATP6V1D ATP6V1F BCAT2 BCKDK BCOR BDNF BECN1 BNIP3L BOK BRINP3 CASQ1 CAVIN1 CCAR2 CHCHD3 CHCHD6 CHMP2B CHPF CLTC COQ10B COQ9 COX4I1 COX5A COX5B COX7C COXFA4 COXFA4L2 CPOX CPT1B CRYM CS CYB5B CYC1 DCAF5 DCPS DDIT4 DGAT2 DHX29 DLST DNM1 DPYSL2 DUSP26 EDN1 EFHD1 ERN1 ESR1 ETFB FAM110B FAM162A FBXL4 FBXW7 FDX2 FEN1 FSIP2 GABBR1 GATM GLS2 GSK3A GSK3B HIBADH HK2 IDH2 KCNMA1 L2HGDH LDHAL6B LRRC59 LYRM1 MAPK8IP1 MCU MFN1 MMP2 MRPL22 MRPL48 MT-CO1 MTHFD1 MTX2 MYH10 NAIF1 NBR1 NCBP1 NEFH NME3 NPTX1 NR3C1 NRDC NRGN NT5M NUDT8 OGA OGT PAK5 PARL PDHA1 PDHX PI4KB PLA2G6 POLD3 POLDIP2 PPM1E PPP1CC PRELID1 PRKACA PRKCA PRKCD PSTK PTEN PUS1 PYCR1 RAB1B RAB35 RAB4B RHOA RNF144B RPS6KB1 RUNX1T1 SFXN5 SGK1 SHC1 SIRT1 SLC25A1 SLC25A16 SLC25A20 SLC25A25 SLC27A2 SLC8A1 SMURF1 SNCB SOX10 SPRYD4 SPTLC2 SRP19 SUCLA2 SYBU SYNE2 TARS2 TDRD7 THRA TIMM10 TMEM135 TMTC1 TNNC1 TOMM22 TOMM70 TSHZ3 TSPOAP1 TST TUSC2 TXNL1 UBB VAT1 VDAC2 WDR81 WWOX ZDHHC8

Column: BIT-115-2087-s002.xlsx-6_C_griseus_v1_0_TlSS-TlES-Gene
Caption: Supporting information  Click here for additional data file
Genes (635): AASS ABCB6 ABCB8 ABCC12 ABCD1 ABCD2 ABCF2 ABCG1 ABHD11 ACAD11 ACADVL ACLY ACO1 ACOT13 ACSF2 ACSF3 ACSL4 ACSM1 ACSM3 ACSM4 ADCK1 ADCK5 ADSL AFG2A AGTPBP1 AGXT AIFM1 AIFM2 AIFM3 AK2 AK3 AK4 AKAP1 AKT1 ALAS1 ALAS2 ALDH18A1 ALDH1B1 ALDH1L1 ALDH2 ALDOC AMACR AMBRA1 AMT ANKRD26 ANXA1 AP2M1 APEX2 APOOL ARAF ARG2 ARL2 ARMC1 ARMCX3 ARRDC3 ASS1 ATAD1 ATAD3A ATG13 ATG4D ATIC ATP12A ATP2A1 ATP4A ATP5F1A ATP5F1D ATP5IF1 ATP5MC1 ATP5MC2 ATP5MC3 ATP5PD ATP5PF ATP6AP1 ATP6V0A2 ATP6V0A4 ATP6V0D1 ATP6V0D2 ATP6V1C1 ATP6V1C2 ATP6V1D ATP6V1E2 ATP6V1F ATP6V1G1 ATP6V1G2 ATP6V1H ATPAF1 ATXN3 AURKAIP1 BAX BBOX1 BCAT2 BCKDK BCL2 BCL2L2 BCS1L BDH1 BDNF BECN1 BLOC1S1 BNIP3 BOK BRD8 BRINP3 CABS1 CAMK2A CAPRIN2 CASP8AP2 CASQ1 CAT CAV1 CAVIN1 CBR4 CCAR2 CCDC136 CCDC51 CD36 CDK1 CDS2 CHAT CHCHD10 CHCHD3 CHCHD4 CHCHD6 CHCHD7 CISD1 CISD3 CKMT2 CLIC1 CLN8 CLPB CLPX CLTC CLU COASY COQ4 COX10 COX18 COX5B COX6A1 COX6B1 COX7A2 COX7B COX7C COX8A COXFA4 COXFA4L2 CPS1 CPT1A CPT1B CRAT CREB1 CRY1 CRY2 CRYM CSDE1 CYB561D1 CYB5R1 CYCS CYP24A1 CYP27B1 DCAKD DCPS DDAH2 DDIT4 DDX28 DDX3X DDX6 DGAT2 DHODH DHRS1 DHX29 DHX32 DHX34 DHX57 DLAT DLST DMAC2L DNAJA1 DNAJA3 DNAJC15 DNAJC27 DNAJC5 DNM1L DNM3 DPYSL2 DRG2 DUSP18 DUSP21 DUSP26 EARS2 ECHDC3 EDN1 EFHD1 EHHADH ELK1 ELN ERAL1 ESR1 ESR2 ETFB ETFDH ETFRF1 EYA2 FAHD1 FAM110B FAM32A FARS2 FASN FASTKD2 FASTKD4 FASTKD5 FBXL4 FBXW7 FEN1 FEZ1 FGR FKBP8 FNDC1 FOXO3 FPGS FTH1 FTMT FYN GABARAPL1 GABBR1 GAD1 GADD45B GADD45GIP1 GATC GATM GCAT GCK GCKR GDAP1 GHITM GHR GK GK2 GLOD4 GLUL GLYAT GLYCTK GM2A GNG5 GNPAT GNRH1 GOT2 GPER1 GPRC5C GPX1 GPX4 GRPEL2 GSK3B HAAO HADH HAGH HAP1 HARS1 HAUS3 HAX1 HCFC1 HCLS1 HDHD3 HEATR1 HEMK1 HIGD1A HIGD2A HIVEP1 HK2 HNRNPK HSD17B10 HSDL1 HSPA2 HSPB7 HSPD1 IDH1 IDH2 IDH3B ILF3 IMMT ISCA2 IVD KANK2 KCNJ11 KCNJ8 KIF1B KRAS KRT5 KYNU LDHAL6B LDHD LETMD1 LGALS12 LIG3 LIPT1 LRRC10 LRRC59 LRRK2 LYN LYRM1 LYRM4 MAOB MAP1LC3B MAPK10 MAPK12 MAPK8 MAPK9 MARS2 MAT2B MAVS MCCC2 ME2 ME3 METAP1D METTL17 MFF MFN1 MFN2 MGME1 MGST1 MIEF1 MIEF2 MIMS1 MIPEP MIX23 MLYCD MMAA MMACHC MMADHC MMP2 MMUT MOAP1 MPV17 MRM3 MRPL2 MRPL20 MRPL22 MRPL23 MRPL24 MRPL28 MRPL30 MRPL34 MRPL37 MRPL41 MRPL43 MRPL45 MRPL48 MRPL49 MRPL53 MRPL57 MRPL58 MRPL9 MRPS2 MRPS34 MRRF MSTO1 MTCH2 MTCP1 MTFR1 MTFR1L MTG1 MTG2 MTHFD1 MTHFD2L MTHFS MTOR MTRF1 MTUS1 MYH10 MYL10 MYOC MYOM2 NAGS NAIF1 NAPG NBR1 NCOA4 NDUFA1 NDUFA12 NDUFA6 NDUFA8 NDUFAF1 NDUFAF5 NDUFAF7 NDUFB4 NDUFS4 NDUFS6 NDUFS7 NFXL1 NGB NIF3L1 NIPSNAP1 NIT1 NLN NLRX1 NME1 NME2 NME3 NMNAT3 NOS3 NOX4 NRDC NRGN NSUN4 NTHL1 NTSR1 NUDT1 NUDT2 OAT OCIAD1 ODAD2 OGG1 OGT OMA1 OPA1 OTC OXSM P2RY1 P2RY2 PAK5 PARL PCK2 PDE12 PDE2A PDHA2 PDHX PDK4 PDSS1 PET100 PFDN2 PFDN4 PHB1 PI4K2A PI4KB PICK1 PIF1 PITRM1 PKM PLA2G15 PLN PNPLA7 POLD3 POR PPA1 PPARGC1A PPID PPIF PPL PPM1E PPM1K PPOX PRDX1 PRDX2 PRDX3 PRDX4 PRIMPOL PRKCA PRKCD PRKCE PRKN PRR5L PRSS35 PRXL2A PSTK PTEN PTRH2 PTS PUS1 QRSL1 RAB11B RAB24 RAB32 RAB3D RAF1 RAI1 RAI14 RDH13 RDH14 REXO2 RHBDL1 RHOA RHOT1 RHOT2 RMDN3 RNASEH1 RNF144B ROMO1 RPL34 RPS3 RPS6KA6 RPS6KB1 RPUSD1 RPUSD2 RPUSD3 RSAD1 RSAD2 RTN4IP1 RUMY1 SARDH SARM1 SARS2 SCO1 SCP2 SDHAF2 SFXN1 SFXN2 SFXN3 SFXN5 SHC1 SHMT2 SIAH3 SLC11A2 SLC16A1 SLC22A4 SLC25A10 SLC25A11 SLC25A12 SLC25A14 SLC25A17 SLC25A18 SLC25A19 SLC25A2 SLC25A20 SLC25A22 SLC25A27 SLC25A29 SLC25A3 SLC25A31 SLC25A35 SLC25A39 SLC25A42 SLC25A43 SLC25A44 SLC25A45 SLC25A46 SLC25A47 SLC25A5 SLC30A6 SLC35B3 SLC35F6 SLC8A1 SLC8A2 SLC8A3 SMDT1 SMIM20 SNCA SNCB SNN SNPH SORD SOX10 SPART SPATA19 SPNS1 SQOR SRC SRGAP2 SSBP1 STARD13 STARD5 STK11 SUOX SUPV3L1 SYBU SYNE2 TAMM41 TANGO2 TARS2 TAT TCIRG1 TDRD7 TFAP2C TFB1M TH THNSL1 THRA TIMM10 TIMM10B TIMM17A TIMM17B TIMM22 TIMM9 TMEM135 TMEM256 TMEM8B TMLHE TNFRSF1A TNNC1 TOMM20 TOMM40L TOMM5 TOMM6 TPP1 TRAF6 TRAK1 TRAK2 TRAP1 TRIAP1 TRIT1 TRMT10C TRMU TSPO TSPOAP1 TUFM TUSC2 TWNK TXN2 TXNIP TXNL1 TYMS UACA UBA1 UBB UBIAD1 UBQLN3 UCP1 UCP2 UCP3 UQCC5 VAMP8 VARS2 VASN VDAC1 VDAC2 VDAC3 VPS25 VRK2 WARS2 WDR81 YARS2 YBEY YME1L1 YWHAZ ZFHX3 ZMIZ2
